Paper: PMC12727308
Source: Rummagene, which extracts columns of genes from supplementary tables. Genes are given as human symbols even where the study used another organism, and not in the table's order.

Column: medi-104-e46660-s001.docx-0-Gene_name
Genes (240): AKR1A1, CCNB3, AHR, PIK3R1, CA13, CTSD, CAV1, PRKCA, NPC1L1, IGFBP3, ERBB2, CCNA2, ABCC1, HMGCR, CASP9, AKR1B10, CCND1, ALK, MMP1, SERPINE1, PPARG, ACHE, PIM1, CHEK1, CDK2, TNF, GABRA1, AKR1C1, PGR, ABCG2, ADRB2, AVPR2, PLA2G1B, CA6, PTGS2, PDE3A, PIK3CG, CA2, NUF2, GABRA2, DRD5, MMP9, GLO1, HK2, IL6, NQO1, MMP3, PPARA, ADORA1, CA12, ALOX15, SLC6A4, PTEN, AKR1C3, CDK1, NCF1, XDH, CCNB1, PCNA, ADORA2A, CYP19A1, DRD4, CRP, TOP2B, HSD17B2, GPR35, CA9, AKR1C2, NR1I3, MAOA, RXRA, CD38, TTR, EGFR, DIO1, CXCL10, MAPT, CA4, MYLK, MPO, CLDN4, CD40LG, SLC6A2, F7, PCOLCE, PARP1, PKN1, F3, BACE1, DPP4, TOP1, BAX, CXCL8, ADRA1A, AKT1, NOS2, RASSF1, HSPB1, NFE2L2, TNKS, ADCY2, CYP3A4, TOP2A, CYP1B1, MET, PLK1, NEK6, E2F2, HTR2A, FOS, POR, GSTM1, NFKBIA, CYP51A1, KCNH2, ALOX12, CDKN1A, SELE, PRKCB, CHEK2, CA7, KDR, MMP12, NOX4, APEX1, THBD, BCL2L1, CHRNA7, DAPK1, IL1A, AURKB, HSPA5, TP53, ACACA, SLC2A4, CASP7, DCAF1, MAPK14, MAOB, GSK3B, SLPI, EIF6, INSR, MAP2, CDK5R1, SULT1E1, ARG1, RUNX2, CA1, PTK2, MMP2, CXCL2, APP, NEK2, RAF1, HMOX1, MPG, NPEPPS, SYK, HSF1, PPP3CA, GRIA2, IKBKB, MMP13, PLAU, TNKS2, NCOA1, TYR, F2, PTPN1, ERBB3, DRD1, CHUK, AXL, PPARD, CAMK2B, ESR1, FLT3, ABCB1, VEGFA, KDM4E, PTPRS, SCN5A, NKX3-1, MYC, ESR2, MAPK8, PON1, NUAK1, HSD17B1, RUNX1T1, CHRM3, GSTM2, AKR1C4, NR1I2, NCOA2, MGAM, CA3, NR1H3, CDKN2A, IGF2, NOS3, TGFB1, AHSA1, GSTP1, CHRM1, OPRM1, CHRM4, SLC22A12, PYGL, CSNK2A1, AKR1B1, CCNB2, OLR1, CDK6, SRC, RASA1, RB1, AR, DUOX2, RELA, CCL2, PRSS1, HERC5, CASP3, CXCL11, CA14, SPP1, CA5A, ESRRA, HIF1AN, CXCR1, BIRC5, IGF1R, CALM1, IL1B, PTGES, GJA1, ALOX5, CASP8

Column: medi-104-e46660-s001.docx-1-Gene_name
Genes (83): ITGB1, MAGEC1, RACK1, VEGFA, PITX2, MDM2, RRM1, PARP1, CSF2, IGF1, TUBB, MYC, HSP90B1, TRIM28, CDK2, CDKN2A, TP53, CYTIP, CHRNA3, TNFSF10, CHKA, ITGA5, S100A1, S100A2, CD80, EPHB6, FGFR1, S100B, CDKN2B, EPHB4, FUT4, EGFR, FLT1, OPRM1, VDR, TUSC2, AJAP1, CTAG1A, EIF3E, ABCB1, SFTPA2, CRTAP, PC, ITGAM, PTGDR, ABCC2, VDAC1, DNMT1, AKT1, CHEK1, MAP3K8, ERBB2, PCNA, FNTA, CXCL5, TPBG, ERBB4, CD14, COL4A3, INTS6, MTOR, KRAS, CCND1, ALK, SFTPA1, ERCC1, MAGEC2, FASLG, FAS, CDO1, ALDH1A1, TGFB2, HOXA9, EGFL7, IL2RG, CD33, PDCD1, ERBB3, KRT81, TNFRSF10A, GTF2B, BIRC5, MICA

Column: medi-104-e46660-s001.docx-2-Gene_name
Genes (24): OPRM1, IGF1R, EGFR, CDKN2A, TP53, ERBB2, PTGS2, MYC, NFE2L2, MDM2, ABCB1, PCNA, PARP1, ERBB3, CCND1, AKT1, CHEK1, ALK, KDR, CDK2, MET, VEGFA, AXL, BIRC5

Column: medi-104-e46660-s001.docx-3-Name_1
Genes (19): CDKN2A, VEGFA, MYC, ERBB3, AXL, KDR, CHEK1, EGFR, ABCB1, ALK, CDK2, PTGS2, TP53, ERBB2, AKT1, MET, IGF1R, BIRC5, CCND1

Column: medi-104-e46660-s001.docx-4-Node_1
Genes (31): MDM2, ABCB1, AXL, ARIH2, AKT1, ABL1, MYC, EGFR, ALK, CDKN2A, OPRM1, APOH, CDK2, ANKRD17, ERBB2, ARRB2, ARRB1, ERBB3, IGF1R, AR, BIRC5, TP53, PTGS2, KDR, PCNA, NFE2L2, CHEK1, ABHD16A, VEGFA, PARP1, MET

Column: medi-104-e46660-s001.docx-4-Node_2
Genes (23): AXL, ERBB2, TP53, CCND1, PARP1, MDM2, KDR, CDKN2A, NFE2L2, IGF1R, BIRC5, ALK, MET, ERBB3, PCNA, AKT1, EGFR, CHEK1, CDK2, VEGFA, OPRM1, PTGS2, ABCB1

Column: medi-104-e46660-s001.docx-4-Node_1_1
Genes (43): RPS27A, MET, EGFR, BHLHE40, CSNK2A1, CASK, HLA-DMB, GADD45G, AURKA, HNRNPK, LYN, CSNK1D, CDKN2A, CASP3, CHEK2, CHEK1, ATF3, LCK, FOXO4, DVL2, IGF1R, KPNA3, MAP2, MYC, KEAP1, BCAR3, ATF4, KDM1A, MAFG, MDM4, GJA4, GCAT, BAG2, CHUK, IKBKB, FES, FOXO3, BIN1, INPPL1, JUN, MDM2, MAFK, DHFR

Column: medi-104-e46660-s001.docx-4-Node_2_1
Genes (126): TRIM4, HCK, MDM2, SH2D2A, NUCKS1, TP53, PTPRO, NCK1, HIPK2, PTPN12, DNAJA3, ZBTB17, GPX2, SHC4, EFNB1, SHC2, SKP1, SHC1, MAPK1, SETDB1, HDAC1, CCAR2, MYC, BRCA1, KAT2A, SYK, GRB14, GSK3B, PTK6, MYD88, GCN1, SKP2, GAB1, SHC3, SH2B1, VAV2, EFTUD2, ABL2, RBBP6, POT1, MKRN3, PTPN11, HGF, NOP53, RELA, SDHC, KPNA2, BLK, RB1, CD44, HIF1A, PLCG2, VAV3, SRC, SH2D3C, PTGS2, LMO7, SH3BP2, PTPRJ, UBE2Z, RASA1, TNS3, MATK, NMI, KAT2B, TNS2, MAX, SMAD2, PTPRK, TNS1, MCM7, YY1, PSMC3, FBXW7, SHPK, PIK3R1, FGR, ITK, OPRM1, NEK11, PRDX1, PIN1, CBL, TRIM9, EP300, DNAJB4, PLCG1, MET, USP7, STAP1, RNF10, GRB7, ZAP70, TNS4, PTPN3, SHD, SH2B3, YY1AP1, UBC, PSMD2, PTPN1, HSH2D, PCNA, RNF126, SLA2, PTPRG, PIK3R3, TONSL, NUCB1, CDK6, CRK, CDCA7L, SMARCA4, PHF7, TXK, PPP2CA, CDK4, UBE2U, GRB2, SHB, NFE2L2, BTK, TEC, ATM, DAXX, CTNNB1

Column: medi-104-e46660-s001.docx-4-Node_1_2
Genes (56): SOCS2, RPL26, TCAP, RIDA, NUCLEOLIN, RAD21, SIVA1, TNNT1, NACA, RPL11, PSMD11, SH2D1A, PIK3R2, SH2D1B, PLXNB1, RPL23, POLA1, PIAS1, PIAS2, RPS27A, SOCS5, SOCS1, PRKCA, RBMX, TP53, PIM1, SH2B2, OPRM1, SESN2, PSMD4, NCK2, RPS7, PLAU, PKM, TMEM218, SOCS6, NUMB, RPL5, RNF8, PARP1, PTPRC, NPM1, SCAMP1, MYC, SF3B1, TK1, SORBS2, RB1, NFE2L2, PRKAB2, PTGS2, PNP, NRP1, SOCS3, PML, PCNA

Column: medi-104-e46660-s001.docx-4-Node_2_2
Genes (124): VAPA, S100A8, HLTF, XRCC6, PFDN5, CHFR, TIMELESS, RPS27A, MET, CASP3, MYC, SP1, CDAN1, LIG3, POLH, NPM1, TPT1, POLD3, RASL10B, ZNF24, ATF3, BCL2, H2AX, CEBPD, CHAF1B, RFC5, GPX2, CHAF1A, HSPA9, CD86, HSP90AA1, E2F1, NFYB, NUCB1, CCNA2, S100A4, UBE2B, LZTR1, EIF2S2, UBC, NUCLEOLIN, APLF, PIAS4, GADD45A, HSP90AB1, BCR, HSPB1, DDX5, MTA3, WAC, PRKDC, BLID, RAB4A, PCLAF, UBA52, RFC3, MSH6, ELAVL1, THRSP, PML, NFE2L2, UNG, ANXA7, DNMT1, CDKN1C, APTX, BRCA1, TIRAP, SAT1, UBE2I, MSH3, BMP1, PCNA, SFN, TOP1, TRIM29, APEX1, RFC4, RRP1B, MAPK1, RAD18, POLD2, CREBBP, CCNO, XRCC5, UHRF2, HMGB1, RANBP9, TP53, SUMO1, ZNF423, PHB1, CASP7, ARL3, LIG1, XRCC1, CDK2, VEGFA, RFC1, FEN1, HSPA8, HSCB, TRAIP, WLS, H1-5, UBE2D3, PARP1, GTF2H1, TRRAP, WRN, MDM2, RPA1, GZMB, IL24, ZBTB9, RCC1, PMF1, PLCG2, MYCBP, CDK1, POLD1, ANXA3, CDKN1A, POLI

Column: medi-104-e46660-s001.docx-4-Node_1_3
Genes (17): UBE4B, UBE2D1, VEGFA, YES1, TP73, XPO1, TRIM23, UBC, UBB, UBE2D2, UBE2G2, TRIM24, WT1, USP1, TP53, UBE2K, TRAF5

Column: medi-104-e46660-s001.docx-4-Node_2_3
Genes (144): KAT2B, CCDC106, YWHAG, UBA52, MPHOSPH6, UBE3A, SETD7, PPP1R13L, PAFAH1B3, WDR33, SIRT1, CSNK2B, SIRT3, PTGS2, MED1, SMN1, TP63, FCAMR, PCNA, SNURF, WRN, MAPK8, PTK2, HNRNPK, HIF1A, PPA1, ZCCHC10, COX17, DAXX, VPS35, ATR, HDAC1, CRK, PRRG4, PPP2R5C, CDKN1A, CDC42, PLK1, OTUB1, U2AF1, CHD3, SMARCC1, ERH, STX5, RAD51, CUL7, KDR, TAF9, THAP8, HTT, TP53BP2, SMAD2, PBK, CDKN2C, MAPK14, RANBP9, ELL, RRM2B, SUMO1, UFD1, RBBP5, MAD2L1BP, CSNK1D, CDK7, MVP, CDKN2A, LCN1, CSNK2A1, IFI16, TP53BP1, USP28, SNRPN, NFE2L2, OTUD5, BCL2L1, MAGEB18, TP53, BLM, ANTKMT, MYC, DROSHA, LAMA4, HNRNPUL1, ASH2L, MDM2, EHMT1, COP1, USP7, MAGEA2, HINFP, ZHX1, RCHY1, SMARCA4, EP300, SMN2, UBE2K, CCL18, MET, SERPINB9, BAG1, USP11, BBC3, YWHAZ, KAT8, BRD7, NR0B2, HIPK2, BRCA2, KAT5, PIN1, MAGEA2B, STAT1, EAF2, CUL9, ING4, WDR5, TWIST1, FLT1, RAP1B, VRK1, GSTM4, PPP1CA, BAK1, GSK3B, PRKDC, SULT1E1, NDN, ATM, PCDHA4, MAPK9, PIAS4, PLK3, TMSB4X, BTBD2, APPL1, FXYD6, STUB1, TOPORS, CREBBP, CCT5, WWOX, UBE2I, SMYD2, RB1CC1

Column: medi-104-e46660-s001.docx-5-Name
Genes (127): CRK, TP63, RANBP9, OTUB1, CHEK2, SMAD2, VEGFA, ALK, TP53, NUCLEOLIN, U2AF1, RPS27A, KDR, HIPK2, CSNK1D, BBC3, IGF1R, BAG1, SUMO1, RB1, KAT8, SMARCC1, WWOX, OTUD5, TRIM23, VRK1, KDM1A, AKT1, ING4, CASP3, PBK, RNF8, UBE2G2, NDN, PARP1, CHEK1, DROSHA, YES1, ABCB1, UBE2D1, RELA, ANTKMT, WRN, PRRG4, ASH2L, HNRNPUL1, TRAF5, ERBB3, FXYD6, GSK3B, XPO1, MET, WT1, KAT5, ZHX1, USP7, MDM4, PML, SNURF, APPL1, LCN1, UBE2D2, ATM, HIF1A, CCDC106, PIN1, CCND1, UBE2I, MDM2, EAF2, NFE2L2, BTBD2, PTGS2, HNRNPK, UBB, UBE4B, ATF4, DAXX, GPX2, PIAS4, TOPORS, HDAC1, CDK2, SIRT3, STUB1, ATF3, WDR33, GADD45A, USP1, VPS35, PCNA, OPRM1, BRCA1, UBE2K, MAGEB18, SMYD2, SMARCA4, MAPK1, AXL, CDKN1A, TP73, PCDHA4, USP28, RCHY1, UBA52, PLCG2, CDKN2A, EHMT1, BIRC5, MPHOSPH6, BRD7, TRIM24, KAT2B, SIRT1, NPM1, EP300, HINFP, EGFR, PRKDC, CSNK2A1, CREBBP, NUCB1, UBC, PLK3, FLT1, ERBB2, MYC

Column: medi-104-e46660-s001.docx-5-Name_1
Genes (124): MAPK8, CDC42, THAP8, TNNT1, SERPINB9, ANXA3, CHD3, CDK7, DDX5, UFD1, TP53BP2, S100A8, RPS7, CEBPD, RPL11, YWHAG, SNRPN, PAFAH1B3, MAGEA2B, SOCS6, SH2B2, SORBS2, TK1, PPP1CA, RRM2B, PTK2, SOCS2, MAPK9, HSP90AA1, SETD7, RIDA, SAT1, TPT1, BMP1, BCR, NFYB, SOCS5, USP11, CDKN2C, PHB1, COX17, ZNF24, SFN, YWHAZ, ELAVL1, SOCS3, SH2D1B, HSP90AB1, CUL7, CSNK2B, RB1CC1, LAMA4, BRCA2, SH2D1A, GSTM4, RBMX, HSPA9, SCAMP1, MAPK14, BCL2L1, RAD21, S100A4, COP1, ZCCHC10, PPA1, RCC1, ERH, RAB4A, PLK1, ELL, PPP2R5C, GTF2H1, RPL5, STAT1, BLM, RPL23, TWIST1, RPA1, MAGEA2, TP53BP1, RPL26, BAK1, ANXA7, CCT5, WDR5, HMGB1, PTPRC, RBBP5, TMEM218, RAP1B, CDK1, SESN2, NR0B2, HSPA8, SIVA1, SMN1, UBE3A, PSMD4, MVP, PPP1R13L, APEX1, CUL9, ARL3, SULT1E1, MAD2L1BP, BCL2, SP1, TMSB4X, FCAMR, RAD51, ATR, SOCS1, IFI16, CCNA2, EIF2S2, SF3B1, MED1, SMN2, STX5, CCL18, TAF9, TCAP, HSPB1, HTT

Column: medi-104-e46660-s001.docx-5-Name_2
Genes (129): ZBTB17, WLS, TNS3, GRB14, PCLAF, PTPRO, CCNO, PTPRK, HLTF, MTA3, ZNF423, TRRAP, GZMB, HSCB, LIG3, TNS1, GCN1, KAT2A, NCK2, CDK6, PTK6, CHFR, CDK4, MAX, PFDN5, PIAS1, RFC3, NRP1, MYCBP, DNMT1, POLI, ITK, THRSP, POLA1, TIRAP, DNAJA3, APTX, POLD1, PTPN12, STAP1, PLAU, PIAS2, BTK, HSH2D, CASP7, MSH6, TIMELESS, SKP2, GRB7, PRKCA, XRCC6, SKP1, NACA, UBE2D3, NMI, SH2B3, XRCC1, PTPN11, IL24, VAPA, MSH3, H1-5, FEN1, RRP1B, YY1, FBXW7, CHAF1A, LZTR1, PRDX1, PPP2CA, SHD, TONSL, LIG1, PIK3R3, PSMC3, GAB1, TNS4, RASL10B, SHC3, VAV3, UBE2B, TRAIP, POLD2, CHAF1B, RAD18, CDAN1, UHRF2, APLF, NEK11, PLXNB1, SLA2, PSMD11, KPNA2, NUMB, WAC, PKM, XRCC5, ZBTB9, SH2D2A, EFTUD2, RFC4, PRKAB2, SHB, PIK3R2, RFC5, SHC4, CD86, PTPRJ, POLH, MCM7, SH2B1, PNP, H2AX, CDCA7L, E2F1, POLD3, PIM1, TRIM29, BLID, PMF1, RFC1, TOP1, EFNB1, TNS2, CCAR2, SH2D3C, CTNNB1, CDKN1C, UNG

Column: medi-104-e46660-s001.docx-5-Name_3
Genes (80): TXK, BLK, DVL2, SDHC, RASA1, MATK, CBL, SHC1, ABHD16A, GJA4, GRB2, SETDB1, PIK3R1, RNF126, PTPRG, POT1, ANKRD17, ARRB1, FGR, BCAR3, GADD45G, SHPK, SHC2, ARIH2, NOP53, ZAP70, APOH, BAG2, KEAP1, ARRB2, MAFG, PTPN1, HCK, RNF10, UBE2Z, MYD88, YY1AP1, MKRN3, PTPN3, CHUK, SRC, ABL2, PSMD2, TEC, INPPL1, LMO7, PLCG1, AURKA, BIN1, RBBP6, BHLHE40, MAP2, NCK1, UBE2U, LYN, CASK, IKBKB, MAFK, FOXO3, FOXO4, NUCKS1, GCAT, SH3BP2, LCK, JUN, VAV2, CD44, AR, SYK, HLA-DMB, PHF7, RPS27A, DNAJB4, TRIM9, DHFR, FES, HGF, ABL1, TRIM4, KPNA3

Column: medi-104-e46660-s001.docx-7-Target
Genes (7): TP53, ALK, EGFR, CDKN2A, CCND1, AKT1, ERBB2
